Paper: PMC6719224
Gene lists read by software from the paper's tables and supplementary files (Rummagene). Names were converted to human gene symbols, whatever the organism studied; row order is not kept.

Column: antioxidants-08-00269.nxml--Abbreviation
Caption: inflammatory-related genes, as shown in Table 3. Abbreviations and gene names are described in **Table 4**  Abbreviations and gene namesAKT1AKT3CATCCL28CD81CHPF2CYP2J2FASGGCTGPX7GSRHLA-GHRASIFNB1IL6KRASLTA4HMAP2K2MAPK1MAPK8NFAT5NFATC1NFATC3NFKBIANRASPAK1PDK1PIK3CAPIK3CGPTGES2PTGS1PTGS2PTES2RELARRM2SHC2TAB2XYLT2
Genes (37): AKT1, AKT3, CAT, CCL28, CD81, CHPF2, CYP2J2, FAS, GGCT, GPX7, GSR, HLA-G, HRAS, IFNB1, IL6, KRAS, LTA4H, MAP2K2, MAPK1, MAPK8, NFAT5, NFATC1, NFATC3, NFKBIA, NRAS, PAK1, PDK1, PIK3CA, PIK3CG, PTGES2, PTGS1, PTGS2, RELA, RRM2, SHC2, TAB2, XYLT2
